Gene lists read by software from the paper's tables and supplementary files (Rummagene). Names were converted to human gene symbols, whatever the organism studied; row order is not kept.

Genes (10): TLR2 TLR5 TLR4 TLR8 TLR3 TLR9 TLR7 TLR6 TLR10 TLR1
Column: viruses-13-02132.nxml--TLRs
Caption: play a crucial role in the activation of innate immune responses against various pathogens (**Table 1**)  Toll-like receptors (TLRs) in humansTLR1TLR2TLR3TLR4TLR5TLR6TLR7TLR8TLR9TLR10

Paper: PMC8622567
